Gene lists read by software from the paper's tables and supplementary files (Rummagene). Names were converted to human gene symbols, whatever the organism studied; row order is not kept.

Genes (73): HOXA10, P2RX3, DMRTA2, MARCHF11, PAX6, POU4F1, RECK, NCOR2, DNM3, DACH1, ARL4C, PTPRF, EGFR, FBP1, LIMK1, TLX2, ETS1, GFRA1, SEMA4A, CHCHD6, DOCK2, ARHGDIB, RNF220, CHST2, CPXM1, EGFLAM, HAAO, MYO1E, CRHR2, CDCA7, CUL1, LDLRAD2, OTX1, BMP7, ITPRIP, SFT2D2, SHF, CHST11, C14orf39, B3GNT5, TRH, JAK3, EPHX3, RASGRF1, RCN3, AKR1B1, ZNF671, PRKCB, CCDC181, CLIC6, H1-1, NMBR, PLEC, PRRX1, SIM1, DAW1, CAMK2N1, TRPS1, RGS4, CAV2, SKI, ST3GAL6, TBC1D14, LRRFIP1, CLDN10, INA, ATP6V1B1, FLI1, MYH9, NFIX, ITPRIPL1, ALX3, GASK1B
Column: 13058_2016_788_MOESM2_ESM.xlsx-Supp_table4-Unnamed_1

Genes (11): CPXM1, CAV2, HOXA10, P2RX3, RASGRF1, DACH1, DNM3, JAK3, ST3GAL6, SHF, B3GNT5
Column: 13058_2016_788_MOESM2_ESM.xlsx-Supp_table5-Unnamed_1; 13058_2016_788_MOESM2_ESM.xlsx-Supp_table9-Supplemental_Table_9; 13058_2016_788_MOESM2_ESM.xlsx-Supp_table13-Unnamed_1

Genes (15): SHF, KLF9, ELMOD3, P2RX3, HOXA10, DNM3, GLYATL3, CAV2, ST3GAL6, CPXM1, CREM, B3GNT5, JAK3, DACH1, RASGRF1
Column: 13058_2016_788_MOESM2_ESM.xlsx-Supp_table11-Unnamed_2

Paper: PMC5168705
